Gene lists read by software from the paper's tables and supplementary files (Rummagene). Names were converted to human gene symbols, whatever the organism studied; row order is not kept.

Genes (8): ABCB1, RPLP0, ABCG1, YAP1, ABCG2, ABCA2, ABCA12, ROBO3
Column: 41419_2022_5197_MOESM3_ESM.docx-3-Primers_for_relative_gene_expression_analysis_1
Caption: All cell lines were cultivated in the appropriate culture medium supplemented with **1**  Werner_et_al_Supplements

Paper: PMC9440919
